Paper: PMC7039099
Source: Rummagene, which extracts columns of genes from supplementary tables. Genes are given as human symbols even where the study used another organism, and not in the table's order.

Column: ol-19-03-1665.nxml--Gene
Caption: Health. The primers used in the present study were purchased from Takara Bio, Inc. (**Table I**)  Primer sequences used for cDNA amplificationAQP1AQP3AQP4AQP5AQP8AQP9VEGFGAPDH
Genes (8): AQP1, AQP3, AQP4, AQP5, AQP8, AQP9, GAPDH, VEGFA
